Paper: PMC12515855
Source: Rummagene, which extracts columns of genes from supplementary tables. Genes are given as human symbols even where the study used another organism, and not in the table's order.

Column: fimmu-16-1620073.nxml-Table_2-Receptors
Genes (9): CX3CR1, CXCR3, CXCR5, CXCR4, CCR10, CXCR6, CCR7, CCR9, CCR3
